Source: Rummagene, which extracts columns of genes from supplementary tables. Genes are given as human symbols even where the study used another organism, and not in the table's order.

Genes (6): TK2, DGUOK, UCK1, UCK2, TK1, ADK
Column: main.nxml--dNK; main.nxml--dNKs
Caption: TK2 is a mitochondrial enzyme with a N-terminal mitochondrial import signal (Fig. 5 and **Table 2**)  Subcellular location of the dNKs and rNKsTK1TK2dCKdGKrNKsADKUCK1UCK2

Paper: PMC7126524
